Paper: PMC8692010
Source: Rummagene, which extracts columns of genes from supplementary tables. Genes are given as human symbols even where the study used another organism, and not in the table's order.

Column: 7795527.f1.docx-1-Target_genes
Caption: Supplementary Table 1: detailed chemical compound list of RR-L via network pharmacology analysis. Supplementary Table 2: 120 target genes of RR-L involved in treating OP. Supplementary Table 3: prime sequences. Supplementary Figure 1: the LC-MS analysis result of RR-L solution. All chromatographic peak signaling was recorded at 260 nm and the peak area was integrated under the instrument's protocol. Results demonstrated that different batches of RR-L solution were chemically stable. Peaks A and B, respectively, are identified as calycosin and liquiritin  Click here for additional data file
Genes (120): HMOX1 GSK3B SERPINE1 MAPK14 SOD1 CYP1A1 ABCG2 MAPK3 IL2 F3 IL1B IL1A VCAM1 CRP AKR1C1 CD40LG NOS3 STAT3 NOS2 ADRB2 PLAU F7 BCL2L1 CASP3 GLA CAT BCL2 PON1 HSD3B1 CCND1 NR1I2 MMP2 ADRB1 PPARA CAV1 CYP1B1 VEGFA CXCL8 MMP1 PTGS2 IRF1 IGF2 PTGS1 GSTM1 ALOX5 HMGCR MAPK8 CASP9 MAPK1 RELA ADIPOQ UGT1A1 CDKN1A GSTP1 BIRC5 CYP1A2 PARP1 ESR1 COL3A1 PLAT MPO PPARG FOS TP63 PGR NR1I3 HIF1A SELE SREBF1 CHI3L1 AHR CYP3A4 CD40 HSD3B2 GSR INSR BAX IL4 KDR OLR1 APOB EGFR HSPB1 LDLR ACHE EGF CCNA2 MMP9 MYC CCL2 PPARD SLC6A4 ESR2 ICAM1 NR3C1 IL6 RUNX2 AKT1 AR IGFBP3 SULT1E1 CTSD JUN STAT1 COL1A1 IFNG CD80 FASN THBD SPP1 NQO1 LCT IL10 NR3C2 SLPI ERBB2 NFE2L2 RXRA SLC2A4 MMP3
